Gene lists read by software from the paper's tables and supplementary files (Rummagene). Names were converted to human gene symbols, whatever the organism studied; row order is not kept.

Genes (8): PHACTR1 APOB TNS1 LRP1 NTM CDH6 KCNC2 FGF14
Column: 12944_2024_Article_2327.nxml-Table_2-Gene_within_nearby; 12944_2024_2327_MOESM2_ESM.docx-1-Gene_within_nearby

Paper: PMC11471027
